Source: Rummagene, which extracts columns of genes from supplementary tables. Genes are given as human symbols even where the study used another organism, and not in the table's order.

Genes (18): CDKN2A CDKN2C DSG1 FDCSP KLK5 KLK7 KRT1 KRT14 KRT19 KRTDAP MMP1 MMP3 NEFH PODXL2 PTN SBSN SMC1B SYCP2
Column: JCMM-28-e70073-s003.docx-3-Primer_name

Paper: PMC11471427
